Gene lists read by software from the paper's tables and supplementary files (Rummagene). Names were converted to human gene symbols, whatever the organism studied; row order is not kept.

Genes (5): PAX6 GAPDH SOX2 FOXG1 DCX
Column: 41467_2026_75244_MOESM1_ESM.pdf-2-Target

Paper: PMC13500842
